Source: Rummagene, which extracts columns of genes from supplementary tables. Genes are given as human symbols even where the study used another organism, and not in the table's order.

Genes (8): BCAS3 EDAR HERC1 LARGE1 PCDH15 PDE11A SLC24A5 SLC30A9
Column: v1.xml-Table_1-Genes_at_or_near_SNPs_that_fulfil_all_three_criteria

Paper: PMC2687721
